Paper: PMC10331604 (part 3 of 3)
Source: Rummagene, which extracts columns of genes from supplementary tables. Genes are given as human symbols even where the study used another organism, and not in the table's order.

Column: Table_1.xlsx-Diagnostic_markers_Screening-Unnamed_4
Caption: and 206 upregulated genes in AD compared to the matched controls (Figure 2A and **Supplementary Table 1**)  Click here for additional data file
Genes (697): ABCB8, ACADM, ACADS, ACADSB, ACAT1, ACSL1, ACSL3, ACTA2, ACTL6B, ACTN2, ACTR1A, ACTR1B, ACTR3, ACYP1, ADAM12, ADAM22, ADM, ADORA1, AEBP1, AGL, AGTPBP1, AHSA1, AK2, AKAP11, AKAP12, AKR1A1, AKR1B1, AKR1C1, AKR7A3, ALAS1, ALDH5A1, ALOX5, AMBP, AMFR, AMHR2, AMPH, ANAPC5, ANK2, ANXA2, ANXA6, AP3S1, APAF1, APBB1, ARCN1, ARF3, ARF4, ARF5, ARHGEF7, ARID4A, ARL3, ARL4C, ARPC1A, ARPC5, ASNS, ATP4B, ATP6V0B, ATP6V1A, ATP6V1B2, ATP6V1C1, ATXN2, ATXN3, AZIN1, BAZ2A, BCAP29, BET1, BLK, BLVRA, BMP5, BMP6, BPGM, BSN, BTN2A1, BZW1, C2, CA3, CAD, CADPS, CALB1, CAMLG, CAP1, CAPZA2, CBX3, CCK, CCL20, CCNA1, CCNC, CCNH, CCT2, CCT4, CCT6A, CCT7, CD14, CD151, CD44, CD55, CD58, CD83, CD84, CD86, CDC40, CDH1, CDH18, CDH5, CDK2, CDK8, CDKL1, CDO1, CDS1, CEBPD, CEP68, CHGA, CHL1, CKB, CLCN3, CLGN, CLSTN3, CLTA, CLTB, CNNM2, CNTN1, COBLL1, COL10A1, COL17A1, COL1A2, COL5A1, COL6A3, COPS2, COPS5, COX4I1, COX5A, COX5B, COX8A, CPB2, CPM, CPN1, CPOX, CPT2, CRABP2, CREG1, CRH, CRMP1, CRYM, CSF3R, CSNK2B, CSTPP1, CTF1, CTNNA2, CTSF, CTSS, CX3CL1, CYP1A1, CYP1B1, DAD1, DAP, DCK, DCN, DDAH2, DDX1, DDX18, DDX46, DGKB, DHCR24, DHX15, DKK4, DNAJA1, DNAJA3, DNAJB9, DNAJC6, DNAJC8, DNALI1, DNM1L, DPP6, DPYSL3, DSP, DUSP1, DYNC1H1, DYNC1I1, DYNLL1, EDEM1, EDIL3, EEA1, EEF1E1, EGF, EGR2, EGR3, EIF1B, EIF2S1, EIF4G2, ELAVL4, ELK3, ELK4, EMP2, ENC1, ENDOG, ENG, ENO1, ENO2, ENPP4, ENSA, ENTPD5, EPHA3, EPHA4, EPM2AIP1, ERBB3, ERP29, ETF1, ETFA, ETV1, F10, F3, FAM20B, FAM50B, FARP2, FAS, FBN1, FBXL18, FBXO28, FBXO9, FCER1A, FCN3, FDPS, FEN1, FGF2, FGF9, FGL2, FH, FHL2, FKBP2, FMOD, FOXC1, FOXD1, FOXM1, FPGS, FPGT, FXN, FZD1, GABBR1, GABRA1, GABRB3, GABRG2, GAD1, GAD2, GADD45A, GAS1, GBE1, GCC2, GCKR, GCLM, GDI2, GFER, GFRA1, GGH, GLIPR1, GLRB, GLRX, GLS, GLS2, GMDS, GMFB, GNL1, GOT2, GPX1, GPX3, GRIA4, GRIN1, GRIN2A, GRK4, GSTM4, GSTO1, GTF2E2, GUK1, GULP1, GYG1, HAAO, HAX1, HBB, HEXB, HHEX, HK1, HK2, HMGA2, HMGCR, HMGCS1, HMGN4, HNMT, HOXD1, HRK, HSP90AB1, HSPA4L, HSPB1, HSPB2, HSPB3, HSPE1, HTRA2, ICA1, IDI1, IFI27, IFIH1, IFIT1, IFITM2, IGFBP5, IGSF6, IMMT, IMPA1, INA, INPP4A, INPP4B, INPP5F, IRF2, IRS1, ITIH4, ITPR1, JAK2, JAKMIP2, JTB, KALRN, KATNB1, KBTBD11, KCNK1, KCNMB1, KHK, KIAA0513, KIAA0586, KIF3C, KIFAP3, KIFC3, KIT, KL, KRIT1, KRT5, LAMA2, LAMA4, LANCL1, LAPTM4B, LCP2, LDB2, LDHA, LEFTY1, LGMN, LIG4, LIN7A, LMAN2, LMNA, LPGAT1, LPL, LRPPRC, LRRTM2, LTB, LTBP2, LY6H, LY86, LYN, MAD2L1BP, MAP2K1, MAP3K8, MAPK10, MAPK14, MAPKAPK2, MARCKS, MCM6, MDH1, MDM2, ME1, MEST, MET, MGAT5, MGP, MGST2, MGST3, MKRN1, MLLT10, MMP14, MPDZ, MPPED2, MPZL1, MRPL23, MRPL28, MRPL33, MT1G, MTHFD1, MTIF2, MTMR9, MTR, MTTP, MYL6B, MYO1E, NACA, NAGPA, NAP1L1, NAT2, NDUFA5, NDUFAB1, NDUFAF1, NDUFB1, NDUFB3, NDUFB6, NDUFC1, NDUFS2, NDUFS3, NDUFS6, NEB, NELL2, NFATC4, NFIL3, NFKBIE, NLGN1, NME5, NMU, NOL7, NPFF, NPM3, NPTN, NPY, NR1H3, NR4A1, NRG2, NRGN, NRXN1, NRXN3, NT5E, NUP153, NUP93, NUP98, OAS1, OASL, OAT, ODC1, OGDH, OGG1, OLFM1, OMD, OXCT1, P2RY14, P2RY2, PAFAH1B2, PAFAH2, PAK1, PANX1, PAX8, PCK2, PCMT1, PCSK1, PCSK6, PDE4B, PDE6B, PDE8B, PDHX, PDK1, PDZK1, PEX19, PFKFB3, PFN2, PGGT1B, PGM5, PGRMC2, PHKG2, PHYH, PIP5K1B, PJA2, PKIA, PLCL1, PLK2, PLN, PLS1, PLXNC1, POLA2, POLR2B, POLR2K, POLR3G, POMC, POU2F1, PPID, PPIH, PPP1CB, PPP1R11, PPP1R12A, PPP1R3C, PPP1R7, PRDM2, PRDX2, PRDX3, PRKAR2B, PRKCE, PRKCZ, PRMT2IP, PRSS22, PRSS8, PSEN1, PSMA1, PSMA3, PSMA4, PSMB1, PSMB7, PSMB9, PSMC2, PSMD1, PSMD6, PSMD7, PSME1, PTDSS1, PTPN12, PTPN21, PTPRC, PTPRD, PXN, PYGL, RAB11FIP2, RABGAP1L, RAMP3, RAN, RAP1B, RAPGEF1, RAPGEF4, RAPGEF5, RARB, RASGRP3, RB1CC1, RBM19, RCBTB2, RCN2, REL, RELN, REST, RFC2, RGR, RGS1, RGS10, RGS11, RGS2, RGS4, RHEB, RHOC, RIMS1, RIMS2, RLBP1, RNF103, RNF40, RNF6, ROM1, ROR1, RORB, RPL11, RPL6, RPL8, RRAGA, RREB1, RSU1, RTN4, RUNX3, RWDD3, S100P, SART1, SCARB1, SCG2, SCG5, SCN1A, SCN8A, SDHA, SDHD, SDS, SEC23A, SEC61G, SEMA3A, SERPINA3, SERPINE1, SERPINI1, SFTPC, SGCE, SH3BP5, SH3GL2, SH3GL3, SLC11A2, SLC20A1, SLC22A5, SLC25A12, SLC25A13, SLC25A36, SLC25A4, SLC26A2, SLC2A3, SLC2A5, SLC31A1, SLC39A7, SLCO2B1, SMARCA5, SMNDC1, SNAP91, SNCA, SNRPA1, SNX3, SNX7, SOD3, SORD, SORL1, SOX11, SPA17, SPP1, SQLE, SRPK2, SSR2, ST3GAL4, ST3GAL5, ST8SIA4, STAB1, STAT1, STAT4, STAU2, STK10, STK17B, STK38, STK39, STMN1, STMN2, STRAP, STX1A, STX7, SUCLA2, SUPT3H, SV2B, SYN2, SYNGR3, SYT1, TAC1, TAGLN2, TAGLN3, TAL1, TALDO1, TAOK2, TAP2, TARBP2, TAX1BP1, TBCE, TCERG1, TCOF1, TCP11L1, TDO2, TEK, TERF2IP, TF, TGFA, TGFB3, TIMP4, TLN1, TM2D1, TM9SF2, TMEM59, TMOD1, TMPO, TNFAIP3, TNKS, TP53I11, TPBG, TPI1, TRAM2, TRAP1, TRIM23, TRIP13, TRPC6, TSG101, TSN, TTK, TTLL4, TULP1, TXLNA, TXNIP, TYRP1, UBE2D3, UBE2N, UBL3, UCHL1, UGCG, UGP2, UPF2, UQCRB, UQCRC1, UQCRC2, UQCRQ, UST, VASH1, VCAM1, VEGFB, VIM, VIP, VPS26A, VRK1, VSNL1, WDHD1, WDR37, WDR77, WIF1, WRN, YWHAZ, ZBTB11, ZBTB6, ZIC1, ZNF365, ZNHIT1

Column: Table_1.xlsx-Diagnostic_markers_Screening-Unnamed_5
Caption: and 206 upregulated genes in AD compared to the matched controls (Figure 2A and **Supplementary Table 1**)  Click here for additional data file
Genes (522): ABAT, ABCA3, ABCC5, ABCD3, ABLIM1, ACAA1, ACACB, ACOT11, ACOX2, ACSBG1, ACTB, ACVR2A, ADAM10, ADAR, ADD2, ADIPOR2, AFF1, AHCYL1, AKAP7, AKR7A2, ALB, ALCAM, ALDH2, ALDH3B1, ALDH6A1, AMD1, AMOTL2, ANK3, ANKRD28, ANP32B, ANXA11, ANXA4, ANXA5, ANXA7, AOX1, APOM, ARHGEF17, ARL2BP, ARL4A, ARNT2, ART1, ASAH1, ATF2, ATG10, ATP1A2, ATP1B1, ATP2B2, ATP8A1, ATXN1, ATXN2L, B2M, B4GALNT1, BASP1, BAZ2B, BBX, BCHE, BCL10, BCL6, BDKRB2, BIN1, BNIP3, BRD3, BRD8, BTG1, BUB3, CACNA2D2, CANX, CAST, CBFB, CBR4, CCND3, CCNG2, CD2BP2, CD48, CD59, CD63, CD74, CD81, CD8A, CDC42BPA, CEBPZ, CEP290, CFB, CFL1, CGA, CHD1, CHRM3, CHSY1, CIB1, CKAP4, CLCN6, CLDN10, CLK4, CLPX, CLSTN1, CLU, COCH, COX7A2, CPE, CPEB3, CPLX2, CPSF4, CPSF6, CREBL2, CRELD1, CROCC, CSNK1A1, CSRP1, CTBP2, CTDSP2, CTNNA1, CTNNAL1, CTRC, CTSB, CTSH, CTSL, CTTN, CUL5, DAAM1, DAG1, DAPK1, DBH, DBI, DBT, DDAH1, DDC, DDIT4, DECR1, DEK, DKK3, DLG2, DNAJB4, DNTTIP2, DPYSL2, DST, DYNC1LI2, DYNLT1, DZIP1, EDNRB, EEF1A1, EFEMP2, EFNA4, EGR1, EIF2B1, EIF2B2, EIF4G3, ELF3, ELOVL6, EPAS1, EPB41L2, EPS8, ERBB4, EREG, ERH, FABP6, FANCG, FAU, FBLN2, FBXL14, FBXO11, FCGR2A, FCN1, FEZ1, FGFR3, FGL1, FNTA, FRMPD1, FRZB, FST, FTH1, FUBP1, FXR1, GABRA2, GABRB1, GABRB2, GAS6, GBF1, GFPT2, GHR, GJA1, GLDC, GLI1, GLUL, GNAO1, GNAQ, GNB5, GNL3L, GNPAT, GP9, GPAA1, GPD1, GPR137B, GPRC5A, GPRC5B, GPX2, GRB14, GRHPR, GRIA2, GRM3, GRM5, GRSF1, GSTA4, GSTM3, GSTM5, GTF2H1, GTF3A, GTF3C2, GUSB, HADHB, HDAC1, HDAC2, HDAC4, HDGF, HDLBP, HIBCH, HIF1A, HLA-DOA, HMGCL, HOXD9, HPD, HS3ST1, HSD17B4, HSPD1, HTRA1, ID2, IDH1, IFNGR1, IFRD1, IFT88, IGF2BP3, IGFBP7, IL6ST, INHBA, INPP1, INPP5E, IPO8, IQSEC1, ITGA5, ITGAV, ITGBL1, ITPKA, JUN, KCNQ3, KEL, KIAA0040, KIAA0319, KIF13B, KIF1A, KIF5A, KIF5C, KLF10, KLHL21, KPNA4, KRT18, KTN1, LAMP1, LARS2, LCK, LDHB, LGALS3, LGI1, LHX2, LIFR, LMO3, LMOD1, LOXL2, LRP8, LRRC15, LY75, LYPLA1, LYST, MACF1, MAL, MAN2A2, MAP3K4, MAP4, MAP4K4, MAP7, MARCO, MAST4, MBNL1, MCC, MICAL2, MLF1, MMP15, MON1B, MRAS, MRPL49, MT1H, MT1X, MT3, MTHFD2, MXI1, MYCBP2, MYLK, MYO5A, MYOM2, NBN, NCK1, NCK2, NDRG1, NDRG2, NEBL, NFKBIA, NISCH, NMT2, NPC2, NPM1, NPY1R, NQO2, NR3C1, NR3C2, NRAS, NRCAM, NRG1, NRP1, NSMAF, NTRK3, NUAK1, NUCLEOLIN, NUDT3, OPCML, OR2H1, PAICS, PAPSS2, PARD6A, PARK7, PBX1, PCF11, PCM1, PCYOX1, PDAP1, PDE1A, PDGFRL, PEA15, PEBP1, PEX5, PGM1, PHIP, PHYHIP, PICALM, PIK3R3, PKP4, PLEKHA6, PLOD2, PMP2, PNN, PON2, PPL, PPP1CC, PPP2R5C, PPP3CA, PPP6C, PRDX6, PRKAB2, PRKACB, PRKAR2A, PRP4K, PSAP, PSD3, PSIP1, PSRC1, PTEN, PTGER2, PTMA, PTPN11, PTPN13, PTPRF, PTPRK, PTPRZ1, PURA, R3HDM1, RAB11FIP3, RABGAP1, RABIF, RAC1, RAD21, RANBP2, RANBP9, RAP1GAP, RAP2A, RAPGEF2, RASGRP1, RB1, RBBP6, RBM25, RBM6, RBMS1, RCE1, RCN1, RDX, RER1, RHOBTB3, RIMS3, RNF13, RNPS1, ROCK2, RPL19, RPL30, RPL35, RPL41, RPL9, RPLP0, RPS15A, RPS23, RPS24, RPS25, RPS29, RPS6KA2, RPS6KA5, RTN1, RUFY3, RUNX1T1, RXRA, RYR3, SACM1L, SAR1A, SATB1, SCAMP1, SCD, SCGB2A1, SCP2, SCRN1, SDCBP, SERPINA6, SERTAD2, SF3B1, SF3B2, SFPQ, SHC1, SHC3, SIAH1, SIX2, SKIC2, SLC1A2, SLC1A3, SLC22A4, SLC25A3, SLC26A4, SLC31A2, SLC4A3, SLC4A4, SLC5A12, SLC7A1, SLK, SNRK, SNW1, SNX13, SORBS2, SOX13, SPARC, SPARCL1, SPOCK2, SPOCK3, SPRY2, SRPK1, SRRM1, SSB, SSR1, ST8SIA1, STAMBP, STAT2, STOML1, STXBP1, SULT1A1, SULT1C2, SVIL, SYT17, TACC1, TAF2, TAF6, TARDBP, TBC1D4, TBC1D5, TBCA, TDG, TEAD4, TESK1, TFEC, TGFBR3, TGOLN2, THBS4, THUMPD1, TIAL1, TLK1, TLL1, TMED10, TNPO1, TNXB, TOPORS, TPD52L1, TPP1, TRAK2, TRPC3, TSC22D2, TUBB2A, TUFT1, TXNRD1, UBE2L6, UBE4A, UGDH, UNC13B, UNG, UPK3B, UPP1, USP13, WASF1, WBP4, WFS1, WIPI2, WSB2, YME1L1, YY1, ZBTB16, ZBTB20, ZMPSTE24, ZMYM4, ZNF148, ZNF195, ZNF638, ZNF84, ZYX

Column: Table_1.xlsx-Diagnostic_markers_Screening-Unnamed_6
Caption: and 206 upregulated genes in AD compared to the matched controls (Figure 2A and **Supplementary Table 1**)  Click here for additional data file
Genes (92): ACVR1B, AGTR1, ARHGAP1, ARMC8, ASPH, BTN3A3, CALD1, CAT, CDKN2C, CEP164, COL3A1, CPNE3, CRAT, CREBBP, CUL4A, DBN1, DCTN5, DDX6, DFFA, DNAAF11, EFNA1, EXT2, FARP1, FZD6, GAB2, GCLC, GLUD1, GOLGA3, GPC1, IDE, IPO13, KDELR2, KLHL24, LAMP3, LPP, LRP6, MAGI1, MAML1, MAP4K5, MDC1, MEF2D, MITF, MLLT3, MTA1, MTF2, MTSS1, MYL5, MYO6, NFX1, PAX6, PDK4, PGAM2, PKP1, PLCD1, PLOD3, PPFIBP1, PRCP, PRM1, RAB21, RAB30, RAF1, RAMP1, RASSF7, RBM5, RFX4, S100A11, SEC24C, SEMA3F, SF3B3, SGCB, SIX1, SLC12A2, SLC8A1, SMAD5, SPTBN1, SQSTM1, TATDN2, TCF7, TLE1, TMCC2, TMEM106C, TPR, TRIM24, TSPAN31, UBE4B, USP8, UVRAG, VAMP3, VCL, WNT5A, YIF1A, ZHX2

Column: Table_1.xlsx-Diagnostic_markers_Screening-Unnamed_7
Caption: and 206 upregulated genes in AD compared to the matched controls (Figure 2A and **Supplementary Table 1**)  Click here for additional data file
Genes (19): ANGPT2, CD163, CRABP1, CXCL1, CXCL10, CYP26A1, F13A1, GPR6, LTF, NEK2, PNOC, PTGS2, S100A8, SLN, STC1, TGFBI, TRIM38, TSPAN8, USH1C

Column: Table_1.xlsx-Diagnostic_markers_Screening-LASSO
Caption: and 206 upregulated genes in AD compared to the matched controls (Figure 2A and **Supplementary Table 1**)  Click here for additional data file
Genes (12): ACTN2, CTDSPL, CYP1B1, EGR1, FUCA1, GAS1, IGFBP5, MARK2, MRAS, PAX6, SLC26A2, TXNIP

Column: Table_1.xlsx-Diagnostic_markers_Screening-SVM-RFE
Caption: and 206 upregulated genes in AD compared to the matched controls (Figure 2A and **Supplementary Table 1**)  Click here for additional data file
Genes (25): ASPH, CALD1, CBFB, CIB1, CLU, CYP1B1, DBN1, DDX10, DYNC1I1, EGR1, GCKR, GNG12, HSPB3, IGFBP5, LAMP1, MGST3, MST1R, PLA2G2A, RASGRF1, RBM6, RGS4, SLC1A2, SMAD5, TXNIP, WDHD1

Column: Table_1.xlsx-Diagnostic_markers_Screening-Random_Forest
Caption: and 206 upregulated genes in AD compared to the matched controls (Figure 2A and **Supplementary Table 1**)  Click here for additional data file
Genes (30): ALDH1L1, AMOTL2, CBL, CDC42BPA, CHD4, COL1A2, CPE, CYP1B1, DCN, EGR1, GAS1, IFITM2, IFRD1, IGFBP5, IL6ST, KLHL21, LAMC1, MRAS, PLXND1, PTPN13, RHOBTB3, SERPING1, SLC1A2, SLC26A2, SLC2A1, SLC4A4, SRRM1, TXNIP, UNG, VCAM1

Column: Data_Sheet_1.PDF-0-F10
Caption: 1. The visualized DEG expressions in the integrated dataset were shown in the heatmap (**Supplementary Figure 1**)  Click here for additional data file
Genes (10): ABCC2, C8A, COL5A1, CRIP1, EMP1, HK3, IL1R1, NID1, RPL3L, STK17B

Column: Data_Sheet_1.PDF-2-GPRC5A
Caption: 1. The visualized DEG expressions in the integrated dataset were shown in the heatmap (**Supplementary Figure 1**)  Click here for additional data file
Genes (1945): AADAC, ABAT, ABCA3, ABCA4, ABCB4, ABCB6, ABCB9, ABCC4, ABCC5, ABCC9, ABCD3, ABCF3, ABHD2, ABL2, ABLIM1, ACAA1, ACACB, ACADL, ACADM, ACADS, ACADSB, ACAT1, ACIN1, ACOX2, ACRV1, ACSL1, ACSL3, ACTA1, ACTB, ACTL6B, ACTN2, ACTN3, ACTR1A, ACTR1B, ACTR2, ACTR3, ACVR1B, ACVR2A, ACYP1, ADAM10, ADAM12, ADAM22, ADAM28, ADAM9, ADAR, ADCY7, ADCY8, ADD2, ADH1C, ADIPOR2, ADK, ADM, ADORA1, ADRB2, AEBP1, AFM, AFP, AGL, AGPS, AGTPBP1, AHCYL1, AHR, AHSA1, AK2, AKAP11, AKAP12, AKAP6, AKAP7, AKR1A1, AKR1B1, AKR1C1, AKR7A2, AKR7A3, ALAS1, ALB, ALCAM, ALDH1A3, ALDH1L1, ALDH2, ALDH3B1, ALDH5A1, ALDOB, ALKBH1, ALOX5, ALOX5AP, AMBP, AMD1, AMFR, AMHR2, AMOTL2, AMPD1, AMPH, ANAPC5, ANGPT2, ANK1, ANK2, ANK3, ANKRD28, ANKRD7, ANPEP, ANXA1, ANXA11, ANXA4, ANXA5, ANXA6, ANXA7, AOX1, AP1S1, AP3B2, AP3S1, APAF1, APBB1, APC, API5, APOA1, APOB, APOC3, AQP2, AQP3, AQP8, AQP9, ARCN1, ARF3, ARF4, ARF5, ARF6, ARFGEF1, ARFIP2, ARG2, ARHGAP1, ARHGAP22, ARHGAP29, ARHGDIB, ARHGDIG, ARHGEF11, ARHGEF17, ARHGEF7, ARID4A, ARIH1, ARIH2, ARL2BP, ARL3, ARL4A, ARL4C, ARMC8, ARNT2, ARPC1A, ARPC1B, ARPC5, ARSB, ART1, ASAH1, ASL, ASNS, ASPH, ATF2, ATF6, ATG10, ATG9A, ATP1B1, ATP2A1, ATP2B2, ATP4B, ATP6V0A2, ATP6V0B, ATP6V1A, ATP6V1B2, ATP6V1C1, ATP8A1, ATXN1, ATXN2, ATXN3, ATXN7, AVIL, AZIN1, B4GALNT1, BAG1, BAP1, BASP1, BATF, BAZ2A, BAZ2B, BBLN, BBOX1, BBX, BCAP29, BCHE, BCKDK, BCL10, BCL2A1, BCL6, BCL9, BDNF, BET1, BIN1, BLVRA, BMP5, BMP6, BNIP3, BPGM, BRD3, BRD8, BSN, BTG1, BTN2A1, BTN3A3, BTRC, BUB3, BZW1, C1S, C2, C4BPA, C5orf22, C7, C9, CA9, CACNA1H, CACNA2D2, CACNB2, CAD, CADPS, CALB1, CALB2, CALD1, CAMLG, CANX, CAP1, CAPG, CAPN7, CAPZA2, CASP10, CAST, CAV1, CAV2, CBFB, CBL, CBLN1, CBR4, CBX3, CCDC85B, CCK, CCL20, CCNA1, CCNC, CCND2, CCND3, CCNE2, CCNG2, CCNH, CCT2, CCT4, CCT6A, CCT7, CD14, CD151, CD163, CD1B, CD1C, CD1D, CD2, CD28, CD2BP2, CD36, CD38, CD3E, CD3G, CD44, CD48, CD5, CD55, CD58, CD59, CD6, CD63, CD74, CD81, CD83, CD84, CD8A, CD9, CDA, CDC40, CDC42BPA, CDH15, CDH18, CDH3, CDK8, CDK9, CDKL1, CDKN2C, CDKN3, CDO1, CDS1, CDX2, CDYL, CEBPD, CEBPZ, CEL, CENPE, CEP135, CEP164, CEP290, CEP68, CFI, CFL1, CGA, CHD1, CHD4, CHGA, CHKA, CHL1, CHML, CHRM3, CHST1, CHST2, CHSY1, CIB1, CIB2, CILP, CIZ1, CKAP4, CKB, CKMT2, CKS2, CLCA2, CLCN3, CLCN6, CLDN10, CLEC2B, CLGN, CLIC4, CLK4, CLPX, CLSTN1, CLSTN3, CLTA, CLTB, CLU, CNGA1, CNN3, CNNM2, CNOT8, CNTN1, COBLL1, COCH, COG5, COL10A1, COL3A1, COPB2, COPS2, COPS5, CORO2A, COX4I1, COX5A, COX5B, COX6A2, COX7A2, COX8A, CPA1, CPA2, CPA3, CPA4, CPB2, CPE, CPEB3, CPLX2, CPM, CPN1, CPNE3, CPOX, CPSF4, CPSF6, CPT2, CR1, CRABP1, CRABP2, CRAT, CREBBP, CREBL2, CREG1, CRELD1, CRH, CRHBP, CRMP1, CROCC, CROT, CRTAP, CRYM, CSK, CSNK1A1, CSNK2B, CSRP1, CSRP3, CSTA, CSTPP1, CTBP2, CTDSP2, CTDSPL, CTF1, CTH, CTNNA1, CTNNA2, CTNNAL1, CTNNB1, CTNNBIP1, CTSB, CTSC, CTSD, CTSF, CTSK, CTSL, CTTN, CUBN, CUL2, CUL4A, CUL5, CX3CL1, CXCL1, CXCL12, CXCL13, CXCL6, CYB5R1, CYP11A1, CYP17A1, CYP1A1, CYP1B1, CYP26A1, CYP27A1, CYP2U1, CYP3A4, CYP3A5, DAAM1, DAD1, DAG1, DAO, DAP, DAPK1, DAZL, DBF4, DBH, DBI, DBN1, DBT, DCK, DCN, DCTN2, DCTN5, DDAH1, DDIT4, DDX1, DDX10, DDX18, DDX46, DDX6, DECR1, DEK, DENND4C, DES, DFFA, DGKB, DGKH, DHCR24, DHCR7, DHX15, DHX30, DIAPH1, DIO1, DIO2, DKK1, DKK3, DKK4, DLG2, DMTF1, DNAAF11, DNAJA1, DNAJA3, DNAJB12, DNAJB4, DNAJB9, DNAJC3, DNAJC6, DNAJC8, DNALI1, DNASE1L3, DNM1L, DNTT, DNTTIP2, DPF2, DPP6, DPYS, DPYSL2, DPYSL3, DR1, DRAP1, DRC4, DSP, DST, DUS4L, DUSP1, DUSP11, DUSP2, DUSP4, DYNC1H1, DYNC1I1, DYNC1LI2, DYNLL1, DYNLT1, DYRK2, DYRK3, DZIP1, E2F4, ECM2, EDEM1, EDIL3, EDNRA, EDNRB, EEA1, EEF1A1, EEF1E1, EFEMP2, EFNA1, EFNA4, EGF, EGR1, EGR2, EGR3, EHHADH, EIF1B, EIF2B1, EIF2B2, EIF2S1, EIF4EBP2, EIF4G2, EIF4G3, ELAVL4, ELK3, ELK4, ELMO1, ELOVL6, ELP4, EMILIN1, EML1, EMP2, ENC1, ENDOG, ENG, ENO1, ENO2, ENPEP, ENPP4, ENSA, ENTPD5, EPAS1, EPB41L2, EPHA2, EPHA3, EPHA4, EPHB4, EPHX1, EPM2AIP1, EPS8, ERBB3, ERBB4, ERCC3, EREG, ERH, ERP29, ESRRA, ETF1, ETFA, ETFDH, ETS1, ETV1, ETV5, EXOSC9, EXT1, EXT2, EXTL1, EYA4, EZH2, F11, F12, F13A1, F2, F2RL1, F5, FAAH, FABP3, FABP6, FABP7, FADD, FADS2, FAM20B, FAM50B, FANCG, FARP1, FARP2, FAS, FAU, FBLN2, FBLN5, FBN1, FBP2, FBXL14, FBXL18, FBXO11, FBXO28, FBXO9, FBXW2, FCGR2A, FCN1, FCN2, FDPS, FDX1, FEN1, FES, FEZ1, FGA, FGF1, FGF4, FGF9, FGFBP1, FGFR2, FGFR3, FGL1, FGL2, FH, FHL2, FKBP2, FKBP4, FLI1, FLT3, FMO1, FMO3, FMO5, FMOD, FNDC3A, FNTA, FOSL2, FOXA1, FOXC1, FOXD1, FOXF2, FPGS, FPGT, FRZB, FSCN1, FST, FTH1, FUBP1, FUCA1, FURIN, FUS, FXN, FXR1, FXYD2, FZD6, FZD7, GAB2, GABBR1, GABRA1, GABRA2, GABRB1, GABRB2, GABRB3, GABRG2, GABRR1, GAD1, GAD2, GADD45A, GALE, GALNT3, GAS1, GAS2, GAS6, GATM, GBE1, GBF1, GBP1, GCC2, GCG, GCH1, GCHFR, GCKR, GCLC, GCLM, GCNT1, GDF10, GDI2, GEM, GFER, GFI1, GFPT2, GFRA1, GFRA2, GGH, GHR, GLB1L, GLDC, GLI1, GLIPR1, GLRB, GLRX, GLS, GLS2, GLUL, GMDS, GMFB, GNAO1, GNAQ, GNB3, GNB5, GNE, GNG11, GNG12, GNL1, GNL2, GNL3L, GNPAT, GOLGA2, GOLGA3, GOLGA4, GOT2, GP2, GP9, GPA33, GPAA1, GPC1, GPD1, GPR12, GPR137B, GPR162, GPR37L1, GPR6, GPRC5B, GPT, GPX1, GPX3, GRB14, GRHPR, GRIA2, GRIA4, GRIN1, GRIN2A, GRK5, GRM3, GRM5, GRSF1, GRTP1, GSN, GSTA4, GSTM1, GSTM2, GSTM3, GSTM4, GSTM5, GSTO1, GSTP1, GTF2A2, GTF2H1, GTF3A, GTF3C2, GUCY2C, GUK1, GULP1, GUSB, GYG1, GYPC, GZMK, HAAO, HABP2, HADHB, HAPLN1, HAS2, HAX1, HBB, HBEGF, HCLS1, HDAC2, HDAC4, HDAC9, HDGF, HDLBP, HEBP2, HEXA, HEXB, HHEX, HIBCH, HIF1A, HIP1, HIVEP1, HK1, HMBS, HMGA2, HMGCL, HMGCR, HMGCS1, HMGCS2, HMGN4, HNMT, HOXD1, HOXD9, HP, HPD, HPGD, HPS1, HRG, HRK, HS3ST1, HSD11B1, HSD17B4, HSD17B6, HSDL2, HSF1, HSP90AB1, HSPA4L, HSPA6, HSPB3, HSPD1, HSPE1, HSPG2, HTN1, HTN3, HTR6, HTRA1, HTRA2, HYOU1, ICA1, ID2, IDE, IDH1, IDI1, IFI27, IFI6, IFIH1, IFIT1, IFITM2, IFNGR1, IFRD1, IFT88, IGF2R, IGFBP1, IGFBP2, IGFBP5, IGFBP7, IGSF6, IL10RA, IL16, IL18R1, IL1R2, IL1RAP, IL6ST, IL7R, ILK, IMMT, IMPA1, INA, ING2, ING3, INHBA, INHBB, INPP1, INPP4A, INPP4B, INPP5E, INPP5F, INPPL1, INS, INSL4, IPO13, IPO8, IQGAP2, IQSEC1, IRF6, IRS1, ISG20, ISL1, ITGA10, ITGA4, ITGA6, ITGA9, ITGAM, ITGB3BP, ITGBL1, ITIH2, ITIH3, ITIH4, ITPKA, ITPKB, ITPR1, ITPR3, IVD, JAK1, JAK2, JAKMIP2, JRK, JTB, JUN, KALRN, KATNA1, KATNB1, KBTBD11, KCNA5, KCNH2, KCNJ8, KCNK1, KCNK3, KCNQ1, KCNQ3, KCNS3, KDELR2, KEL, KHK, KIAA0040, KIAA0319, KIAA0513, KIAA0586, KIF13B, KIF1A, KIF21B, KIF22, KIF3C, KIF5A, KIF5C, KIFAP3, KIFC3, KIT, KLF10, KLF9, KLHL18, KLHL20, KLHL21, KLHL24, KNG1, KPNA4, KRIT1, KRT18, KTN1, KYNU, LAD1, LAMA2, LAMA4, LAMB1, LAMC1, LAMC2, LANCL1, LAPTM4B, LAPTM5, LARP4, LARS2, LCK, LCP2, LDB1, LDB2, LDHA, LDHB, LEFTY1, LGI1, LGMN, LIFR, LIG4, LIMK1, LIN7A, LIPC, LITAF, LMAN2, LMO1, LMO2, LMO3, LMO7, LMOD1, LOX, LOXL1, LPGAT1, LPL, LPP, LRCH3, LRP10, LRP6, LRP8, LRPPRC, LRRC15, LRRTM2, LSM3, LSM5, LTB, LTBP1, LTBP2, LTBR, LY6H, LY75, LY86, LY96, LYN, LYPLA1, LYST, LYZ, MACF1, MAD2L1, MAD2L1BP, MAFK, MAGI1, MAL, MAML1, MAN1A2, MAN2A2, MAN2C1, MAP2K1, MAP2K2, MAP2K5, MAP3K12, MAP3K4, MAP3K8, MAP4, MAP4K5, MAP7, MAPK10, MAPK14, MAPKAPK2, MAPRE3, MARCKS, MARCO, MASP1, MAST4, MAT1A, MBNL1, MC1R, MCC, MCF2L, MCM2, MCM6, MDC1, MDFI, MDH1, MDM2, ME1, ME3, MEF2D, MEIS1, MEOX2, MERTK, MEST, MET, MFN2, MGAT1, MGAT2, MGAT5, MGST2, MGST3, MICAL2, MITF, MKRN1, MLANA, MLF1, MLLT10, MLLT3, MMP12, MMP14, MMP15, MMP3, MNAT1, MNDA, MON1B, MPDZ, MPG, MPI, MPPED2, MPZL1, MRPL19, MRPL23, MRPL33, MRPL49, MSH6, MST1R, MSX2, MT1G, MT1H, MT1X, MT3, MTA1, MTF2, MTHFD1, MTHFD2, MTHFR, MTIF2, MTMR11, MTMR9, MTR, MTSS1, MVK, MVP, MXD1, MXI1, MYCBP2, MYF6, MYL5, MYL6B, MYLK, MYO1E, MYO5A, MYO6, MYOM2, NACA, NAGPA, NAP1L1, NAP1L4, NAT2, NBN, NCK1, NCK2, NDRG1, NDRG2, NDST2, NDST4, NDUFA5, NDUFAB1, NDUFAF1, NDUFB1, NDUFB3, NDUFB6, NDUFC1, NDUFS2, NDUFS3, NDUFS4, NDUFS6, NEB, NEBL, NEK2, NELL1, NELL2, NEO1, NEUROD1, NFATC4, NFE2L2, NFE2L3, NFIL3, NFKBIA, NFKBIE, NFX1, NISCH, NLGN1, NMB, NME5, NMI, NMT2, NMU, NNT, NOL7, NOVA1, NPAS2, NPC2, NPM1, NPM3, NPPB, NPTN, NPY, NPY1R, NQO2, NR0B2, NR1I3, NR3C1, NR3C2, NR4A2, NRAS, NRCAM, NRG1, NRG2, NRGN, NRL, NRP1, NRXN1, NRXN3, NSMAF, NT5E, NTRK3, NUAK1, NUCB2, NUCLEOLIN, NUDT1, NUDT3, NUFIP1, NUP133, NUP153, NUP155, NUP93, NUP98, OAS1, OASL, OAT, ODC1, OGG1, OLFM1, OMD, OPCML, ORM1, OSTF1, OTUD4, OVOL1, OXCT1, P2RY14, P2RY2, PAFAH1B2, PAFAH2, PAICS, PAK1, PANX1, PAPSS2, PARD6A, PARK7, PARVA, PAX2, PAX8, PBX1, PBX3, PCBD1, PCCB, PCF11, PCK2, PCM1, PCMT1, PCSK1, PCSK5, PCSK6, PCYOX1, PCYT1A, PDCD2, PDCL, PDE1A, PDE1B, PDE2A, PDE4B, PDE5A, PDE6B, PDE6D, PDE6H, PDE8B, PDGFRA, PDGFRL, PDHX, PDK1, PDK4, PDZK1, PEA15, PEBP1, PEX10, PEX13, PEX14, PEX19, PEX5, PF4, PFKFB3, PFN2, PGAM2, PGD, PGGT1B, PGM1, PGM5, PGRMC2, PHC2, PHF14, PHGDH, PHIP, PHKB, PHKG2, PHYH, PHYHIP, PIAS3, PICALM, PIGC, PIGR, PIK3C2A, PIK3CG, PIK3R3, PIP5K1B, PITPNM1, PJA2, PKD2, PKIA, PKMYT1, PKP1, PKP4, PLA2G1B, PLAT, PLCD1, PLCG2, PLCL1, PLEK, PLEKHA6, PLK2, PLK3, PLN, PLOD2, PLOD3, PLS1, PLSCR1, PLXNC1, PLXND1, PNLIPRP1, PNN, PNOC, POLA2, POLR2B, POLR2K, POLR2L, POLR3G, POMC, PON2, POSTN, POU2F1, PPFIA2, PPID, PPIF, PPIH, PPL, PPM1G, PPOX, PPP1CB, PPP1CC, PPP1R11, PPP1R12A, PPP1R12B, PPP1R1A, PPP1R2, PPP1R3C, PPP1R7, PPP2R2A, PPP2R5A, PPP2R5B, PPP2R5C, PPP2R5D, PPP3CA, PPP6C, PRCP, PRDM2, PRDX2, PRDX3, PRF1, PRKAA1, PRKAB2, PRKACB, PRKAR2A, PRKAR2B, PRKCD, PRKCE, PRKCZ, PRKD1, PRL, PRLR, PRMT2IP, PROM1, PRP4K, PRRX1, PRSS22, PRSS23, PRSS8, PSAP, PSD3, PSEN1, PSEN2, PSIP1, PSMA1, PSMA3, PSMA4, PSMB1, PSMB7, PSMC2, PSMC3, PSMD1, PSMD6, PSMD7, PSME1, PSPH, PSRC1, PTDSS1, PTEN, PTGER2, PTGER4, PTGS1, PTGS2, PTK7, PTMA, PTP4A1, PTP4A3, PTPN11, PTPN12, PTPN3, PTPN4, PTPN6, PTPRB, PTPRC, PTPRCAP, PTPRD, PTPRF, PTPRG, PTPRK, PTPRN, PTPRZ1, PURA, QPCT, QPRT, R3HDM1, RAB11FIP2, RAB21, RAB30, RAB32, RAB3B, RABGAP1, RABGAP1L, RABIF, RAC1, RAD1, RAD21, RAF1, RALGPS1, RAMP1, RAMP3, RAN, RANBP2, RANBP9, RAP1A, RAP1B, RAP1GAP, RAP2A, RAPGEF1, RAPGEF2, RAPGEF4, RAPGEF5, RARB, RARRES1, RASGRF1, RASGRP1, RASGRP3, RASSF7, RB1, RB1CC1, RBBP6, RBM19, RBM25, RBM5, RBM8A, RBMS1, RBMS3, RBP1, RCBTB2, RCN1, RCN2, RDH16, RDX, RECK, REEP2, REG1B, REG3A, REL, RELN, RER1, RFC2, RFC4, RFX4, RGR, RGS10, RGS11, RGS14, RGS2, RGS3, RGS4, RGS5, RHEB, RHO, RHOC, RHOG, RHOH, RIMS1, RIMS2, RIMS3, RIN1, RLBP1, RNASE1, RNASE2, RNF103, RNF13, RNF2, RNF6, RNPS1, ROCK2, RORB, RORC, RPL11, RPL19, RPL30, RPL35, RPL41, RPL6, RPL8, RPL9, RPLP0, RPS15A, RPS23, RPS24, RPS25, RPS29, RPS6KA1, RPS6KA2, RPS6KA4, RPS6KA5, RRAGA, RRM2, RSU1, RTN1, RTN4, RUFY3, RUNX1T1, RUNX3, RWDD3, RXRA, S100A10, S100A11, S100A8, S100A9, SACM1L, SAG, SAP30, SAR1A, SART1, SATB1, SCAMP1, SCARB1, SCCPDH, SCEL, SCG2, SCG5, SCGB2A1, SCN1A, SCN8A, SCP2, SCRN1, SDC1, SDC3, SDCBP, SDHA, SDHB, SDHD, SDS, SEC23A, SEC24C, SEC24D, SEC61G, SEC63, SELP, SEMA3A, SEMA3F, SEMA6A, SENP6, SERPINA1, SERPINA6, SERPINC1, SERPINE1, SERPINI1, SERTAD2, SETDB1, SETX, SF3B1, SF3B2, SF3B3, SFPQ, SFRP4, SFTPC, SGCB, SGCE, SH3BP5, SH3GL2, SH3GL3, SHC1, SHC3, SI, SIAH1, SIM1, SIT1, SIX1, SIX2, SIX3, SKI, SKIC2, SKP2, SLA, SLAMF1, SLC11A1, SLC11A2, SLC12A2, SLC15A2, SLC16A1, SLC16A4, SLC17A4, SLC18A2, SLC1A2, SLC1A3, SLC20A1, SLC22A4, SLC22A5, SLC24A1, SLC25A12, SLC25A13, SLC25A20, SLC25A24, SLC25A3, SLC25A36, SLC25A4, SLC26A2, SLC26A3, SLC26A4, SLC27A2, SLC2A1, SLC2A3, SLC31A1, SLC31A2, SLC33A1, SLC35A3, SLC39A7, SLC4A3, SLC4A4, SLC5A12, SLC67A1, SLC6A15, SLC6A3, SLC7A1, SLC7A6, SLC7A7, SLC7A8, SLC8A1, SLCO1B3, SLCO2A1, SLITRK3, SLK, SMAD3, SMAD5, SMARCA2, SMARCA5, SMNDC1, SMPDL3B, SNAP91, SNAPC1, SNAPC4, SNCA, SNRK, SNRPA1, SNRPC, SNRPF, SNTB2, SNW1, SNX13, SNX19, SNX3, SNX7, SOCS2, SORBS2, SORD, SORL1, SOS1, SOX11, SOX5, SP1, SP100, SP4, SPA17, SPARC, SPARCL1, SPINK1, SPOCK2, SPOCK3, SPP1, SPR, SPRR1B, SPRY2, SPTBN1, SQLE, SQSTM1, SRF, SRM, SRPK1, SRPK2, SRRM1, SSB, SSBP2, SSR1, SSR2, ST3GAL4, ST3GAL5, ST8SIA1, ST8SIA4, STAB1, STAC, STAMBP, STAR, STAT1, STAT2, STAT4, STAU2, STC1, STEAP1, STIL, STIM1, STK10, STK17A, STK3, STK39, STMN1, STMN2, STOML1, STRAP, STT3A, STX1A, STX6, STX7, STXBP1, SUCLA2, SULT1A1, SULT1C2, SUPT3H, SV2B, SVIL, SYCP1, SYN2, SYNCRIP, SYNGR3, SYNPO, SYT1, SYT17, TAC1, TACC1, TAF2, TAF6, TAGLN3, TALDO1, TAOK2, TAP1, TAP2, TARBP2, TARDBP, TATDN2, TAX1BP1, TBC1D1, TBC1D4, TBC1D5, TBCA, TBCE, TBX19, TBX5, TCERG1, TCF7, TCIRG1, TCOF1, TCP11L1, TDG, TEK, TEP1, TERF2IP, TES, TESK1, TF, TFAP2B, TFAP4, TFEC, TG, TGFBI, TGM4, TGOLN2, THBS2, THBS4, THUMPD1, TIAL1, TLE1, TLE4, TLK1, TLN1, TM2D1, TM9SF2, TMCC2, TMED10, TMED2, TMED5, TMEM106C, TMEM59, TMEM63A, TMOD1, TMPO, TNC, TNFAIP3, TNFAIP6, TNFRSF11B, TNK2, TNKS, TNNI2, TNNT2, TNNT3, TNP1, TNPO1, TNXB, TOPORS, TP53BP1, TP53I11, TPBG, TPD52L1, TPI1, TPM2, TPP1, TPP2, TPR, TPST1, TRAF3IP2, TRAF3IP3, TRAF5, TRAK2, TRAM1, TRAM2, TRAP1, TRH, TRIM23, TRIM24, TRIM26, TRIM38, TRIP12, TRIP13, TROAP, TRPC3, TRPC6, TRPM1, TRPM3, TRPV6, TSC22D2, TSG101, TSN, TSPAN3, TSPAN8, TSPAN9, TTC12, TTLL4, TTN, TUFT1, TULP1, TUSC2, TXNIP, TXNRD1, TYR, TYRP1, UBAP2L, UBE2D3, UBE2L6, UBE2N, UBE3C, UBE4A, UBE4B, UBL3, UBR2, UCHL1, UCHL3, UGCG, UGDH, UGP2, UMOD, UMPS, UNC13B, UNC5C, UNG, UPF2, UPK3B, UPP1, UQCRC1, UQCRC2, UQCRQ, USH1C, USP13, USP20, USP5, USP8, USPL1, UST, UVRAG, VAMP3, VASH1, VAV2, VCAM1, VCL, VDR, VIL1, VIM, VIP, VIPR1, VNN1, VPS11, VPS13B, VPS13D, VPS26A, VPS33A, VRK1, VSNL1, WASF1, WBP4, WDHD1, WDR1, WDR37, WDR76, WDR77, WFS1, WHR1, WIPI2, WNK1, WNT10B, WNT2B, WNT4, WNT5A, WRN, WSB2, YES1, YIF1A, YME1L1, YWHAZ, YY1, ZBTB11, ZBTB16, ZBTB17, ZBTB20, ZBTB40, ZBTB6, ZDHHC24, ZFYVE9, ZHX2, ZIC1, ZMPSTE24, ZMYM4, ZNF148, ZNF195, ZNF197, ZNF202, ZNF212, ZNF239, ZNF354A, ZNF365, ZNF510, ZNF592, ZNF593, ZNF638, ZNF7, ZNF84, ZNHIT1, ZW10, ZYX
